Paper: PMC5390115 (part 16 of 38)
Source: Rummagene, which extracts columns of genes from supplementary tables. Genes are given as human symbols even where the study used another organism, and not in the table's order.

Column: mmc4.xlsx-DE_Lists-Unnamed_34
Genes (721): A2M, ABCA4, ABCA8, ABLIM3, ACE, ACKR3, ACTA2, ACVRL1, ADAM12, ADAMTS4, ADAMTS9, ADCY4, ADGRA2, ADGRF5, ADGRG1, ADGRL4, AFAP1L1, AGFG2, AHNAK, AHNAK2, AHR, AHRR, ANGPT2, ANGPTL4, ANKH, ANPEP, ANTXR2, ANXA1, ANXA2R, APBA1, APLN, APOLD1, AQP1, AREG, ARHGAP18, ARHGAP24, ARHGAP25, ARHGAP29, ARHGAP31, ARHGAP6, ARHGDIB, ARHGEF15, ARHGEF17, ARHGEF28, ARID5B, ARSA, ATOSB, ATP10D, ATP2B4, ATXN1, B2M, BAALC, BAHCC1, BCL2, BCL3, BCL6, BCL6B, BDKRB2, BGN, BHLHE40, BIRC3, BMP1, BTBD19, BTG2, C11orf96, C1QTNF6, C2CD4B, CA2, CACNA1C, CACNB3, CALCRL, CALHM5, CAPN2, CARD8, CASP4, CASP7, CAV1, CAV2, CAVIN1, CAVIN2, CAVIN3, CBLN3, CCDC102B, CCDC3, CCDC68, CCDC80, CCDC92, CCDC9B, CCL20, CCN4, CD109, CD248, CD34, CD44, CD93, CD99, CDH11, CDH13, CDH5, CDH6, CDK19, CDKN1A, CDKN2A, CDKN2B, CDYL2, CERCAM, CETP, CFH, CHST1, CLDN11, CLDN5, CLEC11A, CLEC14A, CLEC1A, CLEC2B, CMKLR1, CNRIP1, CNTNAP1, COL12A1, COL13A1, COL15A1, COL16A1, COL1A1, COL1A2, COL3A1, COL4A1, COL4A2, COL5A1, COL5A2, COL5A3, COL6A1, COL6A2, COL6A3, COL7A1, COL8A1, COLEC12, COMMD3, COPZ2, CORO2B, COXFA4L2, CPEB2, CPED1, CPM, CPNE5, CPQ, CREG2, CRIP2, CSF2RB, CSF3, CSGALNACT1, CSPG4, CTHRC1, CTIF, CTNND1, CTSB, CTSK, CUBN, CXCL1, CXCL2, CXCL8, CXCR4, CYGB, DAB2, DCN, DDX60L, DENND3, DENND6B, DEPP1, DIPK2B, DISC1, DLC1, DLL4, DMTN, DNAH1, DOCK10, DOCK6, DOCK9, DRP2, DUSP18, DYNLT3, DYSF, EBF1, ECE1, ECM1, ECSCR, EDN1, EDNRA, EFEMP2, EFNA1, EFNB2, EGFL7, EGFLAM, EGFR, EGLN1, EHD2, ELF4, ELK3, EMCN, EMILIN1, EMP1, EMP3, ENG, ENPEP, EPAS1, EPS8, ERAP2, EREG, ERG, ESAM, ESM1, ETS1, EVA1B, EXOC3L1, EYA4, F2RL2, F2RL3, F3, FAM114A1, FAM124B, FAM219A, FAM241A, FAM43A, FAM89A, FANK1, FAP, FAS, FBN1, FBRS, FCGRT, FCMR, FERMT3, FILIP1L, FKBP9, FLI1, FLT4, FN1, FOSB, FOSL2, FOXC1, FOXC2, FOXD1, FOXF1, FOXF2, FOXL1, FOXP2, FOXS1, FRMD4B, G0S2, GALNT5, GASK1B, GATA2, GATA3, GBP1, GBP2, GBP3, GDF15, GEM, GGT5, GIMAP1, GIMAP1-GIMAP5, GIMAP4, GIMAP6, GIMAP8, GIPC3, GJA4, GLIPR1, GLIS3, GMFG, GNG11, GNG2, GPR4, GPR85, GPRC5A, GPRIN3, GRAP, GREM1, GRK5, HAPLN1, HBEGF, HCLS1, HECW2, HEG1, HES4, HEY1, HGF, HGSNAT, HHEX, HIC1, HIVEP3, HLA-E, HLX, HOPX, HOXB2, HOXB3, HOXB4, HOXB5, HOXB6, HOXB7, HOXB8, HOXB9, HRH1, HSF4, HSPB6, HSPG2, HTRA1, HTRA3, ICAM1, ICAM2, IDUA, IER3, IER5L, IFI16, IFI44, IGF2, IGFBP1, IGFBP3, IGFBP5, IGFBP7, IKBIP, IL11, IL16, IL1B, IL1R1, IL32, IL3RA, IL6, IL6ST, ILDR2, INHBA, ISLR, ITGA1, ITGA10, ITGA11, ITGA2, ITGA5, ITGA8, ITGA9, ITGB3, ITPKB, ITPRID2, ITPRIPL2, JAG2, JAK2, JAK3, JCAD, JOSD2, JUN, JUNB, KANK3, KCNA5, KCNE4, KCNF1, KCNJ15, KCNJ2, KCNJ8, KDM6B, KIAA1755, KIF19, KIFAP3, KIFC3, KITLG, KL, KLF2, KLF6, KLF9, KLHL6, LAMA4, LAMB1, LAMB3, LAPTM5, LCP2, LDLRAD2, LGALS1, LGALS3, LIF, LIMCH1, LIMS3, LIX1L, LMO2, LOX, LOXL2, LPAR1, LPAR6, LPCAT2, LRATD1, LRRC17, LRRC32, LRRC70, LRRC8C, LTBP2, LUM, LXN, LYL1, LYST, LYVE1, MAMLD1, MAN1A1, MAP1A, MAP3K7CL, MAPK11, MAST4, MBNL2, MCAM, ME3, MECOM, MEDAG, MEF2C, MEIS1, MEIS2, MGLL, MICAL2, MICALL2, MICOS10-NBL1, MLKL, MLLT6, MMP1, MMP14, MMRN2, MRC2, MSRB3, MSX1, MT2A, MTSS1, MTUS1, MVP, MXRA5, MYCT1, MYOF, MYZAP, NBL1, NBPF10, NBPF14, NDRG1, NEDD4, NFIC, NFIX, NHERF2, NID1, NID2, NLRC3, NLRC5, NLRP1, NNMT, NOS3, NOTCH4, NOX4, NPAS2, NPR3, NR2F1, NR2F2, NR4A2, NR4A3, NRP1, NT5E, NTN4, OAF, OAS3, OPTN, OSMR, P4HA2, P4HA3, PAG1, PALMD, PAMR1, PAPPA, PARP10, PCDH12, PCDH17, PCDHGA12, PCDHGA7, PCDHGB5, PCDHGB6, PCDHGB7, PCDHGC3, PCSK6, PDE3A, PDE4D, PDE7B, PDE8A, PDE8B, PDGFB, PDGFRA, PDGFRB, PEAR1, PECAM1, PGF, PHC2, PHLDA1, PIK3CG, PITPNM2, PKNOX2, PLA2R1, PLAGL1, PLAT, PLAU, PLCL1, PLD1, PLEKHG1, PLK2, PLOD1, PLP2, PLVAP, PLXDC1, PLXNA2, PLXNA3, PLXNB3, PLXND1, PMP22, PPARG, PPP1R18, PPP1R9B, PPP2R5B, PRDM1, PRDM8, PREX1, PRKCE, PRKCH, PRND, PROS1, PRR16, PRR29, PRRX1, PRSS23, PTCHD4, PTGDR2, PTGER4, PTGS1, PTGS2, PTPRB, PTPRE, PTPRM, PTX3, PXDC1, QPCT, RAB27B, RAI1, RARB, RASGRP3, RASIP1, RASSF2, RBM24, RCSD1, RFTN2, RFX8, RGCC, RGS10, RGS3, RGS4, RHOB, RHOBTB3, RHOJ, RIN2, RIN3, RIPOR1, RNASE1, RNF152, RNF19A, ROBO4, RORA, RRAD, RUNX1, RUSC2, S100A6, S1PR1, S1PR3, SAMD9, SAMD9L, SAT1, SCARF1, SEC31B, SEMA3C, SEMA5A, SEMA6D, SERPINE1, SFXN3, SGIP1, SGK3, SH2D3C, SH3BP5, SH3PXD2A, SH3RF3, SH3TC1, SHANK3, SHC2, SHE, SIAE, SIPA1L2, SIX1, SIX2, SLC16A3, SLC16A6, SLC1A4, SLC40A1, SLC46A3, SLC6A1, SLFN11, SLFN5, SLITRK2, SMPD1, SMTN, SNAI2, SOX17, SOX18, SOX5, SOX7, SP140L, SP6, SPHK1, SPNS2, SPOCD1, SPON2, SPTA1, SPTBN5, SQOR, SRGN, SRPX2, SSC5D, ST8SIA4, STAB1, STARD13, STARD8, STC1, STING1, SULF2, SUSD6, SYNE1, SYNE3, SYNM, SYNPO, SYTL4, TACC1, TAL1, TAMALIN, TBC1D3F, TBC1D9, TBX15, TBX18, TBX2, TBX3, TBXA2R, TCEA3, TCIM, TCIRG1, TDRD10, TFPI, TFPI2, TGFB1, TGFB1I1, TGFB2, TGFB3, TGFBI, TGFBR2, TGM2, THBD, THBS3, THSD1, TICAM1, TIE1, TIMP1, TIMP3, TIPARP, TIPE1, TLR4, TM4SF1, TM4SF18, TMC8, TMEM204, TMEM235, TMEM255B, TNFAIP3, TNFRSF10D, TNFRSF14, TNFRSF19, TNFRSF1B, TNFRSF6B, TNFSF10, TNS1, TNS2, TOM1L2, TP53INP2, TRADD, TREM1, TRIM38, TRIM47, TRPV2, TSHZ1, TSPAN15, TSPAN18, TTLL3, TWIST1, TXNIP, UACA, UBA7, UBD, UCN2, VAMP5, VASH1, VCAM1, VEGFC, VIM, VSIR, VSTM4, VWF, WIPF1, WIPI1, WLS, WNT5A, WWTR1, YPEL2, ZEB1, ZEB2, ZFHX3, ZFPM2, ZIC1, ZIC4, ZNF366, ZNF436, ZNF467, ZNF469, ZNF503, ZNF703

Column: mmc4.xlsx-DE_Lists-Unnamed_35
Genes (572): A2ML1, AASS, ACAP1, ACOXL, ACTN3, ADAMTS19, ADAMTS8, ADCY2, ADCY5, ADD2, ADGRG2, ADGRG5, ADGRV1, AIF1, AIF1L, ALPL, ANK3, ANKRD18A, ANKRD24, ANKRD34B, ANOS1, AP1M2, ARHGAP8, ART5, ASNS, ASPNAT, ASTN1, ATCAY, ATP1A3, AUNIP, B3GALT5, B3GAT1, B3GNT7, BEND4, BEX1, BEX2, BEX5, BICDL1, BICDL2, BSPRY, BTBD17, C1orf226, C1orf94, CA14, CACNA2D2, CADM3, CALB1, CALCR, CALN1, CAMKV, CAMSAP3, CAPN13, CAPN6, CARD11, CARMIL1, CBLC, CBS, CCDC141, CCDC88B, CCKBR, CCNB1IP1, CCNE1, CD177, CD24, CD74, CDC25A, CDC50B, CDCA7L, CDH1, CDH3, CDHR1, CDS1, CECR2, CELF5, CENPU, CENPV, CFAP95, CGN, CHGA, CHRDL1, CHRNB2, CHST13, CHST4, CHST8, CHST9, CKB, CKMT1A, CKMT1B, CKS1B, CLDN10, CLDN19, CLDN3, CLDN4, CLDN6, CNKSR1, CNKSR2, CNMD, CNTN1, CNTN2, CNTNAP2, COBL, COL26A1, COL2A1, COL9A1, COL9A3, CORO2A, CR2, CRABP1, CRB3, CRIP3, CRIPTO, CRYBG2, CRYGD, CRYM, CTCFL, CTNNA2, CTNND2, CTSV, CUX2, CUZD1, CXADR, CYP26A1, DAB1, DCAF12L1, DCX, DDX25, DENND1C, DEPDC1B, DGKK, DHRS11, DLG2, DLGAP3, DLL3, DMKN, DNAAF4, DNMT3B, DPEP3, DPP10, DPP6, DPPA2, DPPA4, DPYSL5, DRAXIN, DSCC1, DSG2, DTNB, ECEL1, EDARADD, EDNRB, EEF1A2, EMX1, ENHO, EPB41L4B, EPCAM, EPHA1, EPHX3, ERBB2, ERBB3, ERCC6L, ERVMER34-1, ESRP1, ESRP2, FABP7, FAM110C, FAM169A, FAM241B, FANCD2, FAT3, FBN3, FERMT1, FGF19, FGFBP3, FGFR2, FGFR4, FHDC1, FHIP1A, FOXA3, FOXD3, FOXH1, FOXJ1, FRAS1, FREM2, FZD5, FZD7, GABRA1, GABRA5, GABRB3, GAL3ST1, GAL3ST3, GALNT12, GALNT17, GATM, GDAP1L1, GDF3, GDPD2, GINS1, GINS2, GLB1L2, GLB1L3, GLDC, GLS2, GLT1D1, GNAO1, GNG4, GPC3, GPC4, GPM6A, GPR19, GPR27, GPR63, GPRIN2, GPT2, GPX3, GRB7, GRHL2, GRID2, GRIK3, GRIK5, GRIP1, GRK3, GRM4, GRPR, GRTP1, GYG2, HAPLN4, HAS3, HCN4, HELLS, HES3, HESX1, HHLA2, HLA-DOA, HLA-DRA, HMX2, HOMER2, HOOK1, HPDL, HPN, HRH2, HRH3, HS3ST4, HTR1A, HTR3A, IDO1, IGFBPL1, IGLON5, IGSF1, IGSF21, IGSF9, IGSF9B, IL17RD, IL34, INAVA, INHBE, IQGAP2, IRX2, ITLN2, JADE1, JAKMIP2, JPH3, JPH4, KCNH2, KCNK12, KCNK5, KCNQ2, KDF1, KIF1A, KIF21A, KIF5A, KIRREL2, KLHDC7A, KLKB1, KLRG2, KNDC1, KREMEN2, KRTCAP3, L1TD1, LAD1, LARGE2, LCK, LCTL, LEFTY1, LEFTY2, LHFPL4, LIN28A, LIN28B, LMO3, LPAR3, LRAT, LRRN1, LRRN2, LRRTM4, LSR, MACC1, MAD2L2, MAGEA4, MAL2, MAP7, MAPK4, MARVELD2, MARVELD3, MAT1A, MATK, MCM10, MCM2, MCM3, MCM5, MED12L, MEST, MSH2, MSI1, MTHFD1, MX2, MYBL2, MYCN, MYH14, MYH2, MYO3A, NALF2, NANOG, NAP1L2, NAP1L3, NDUFC2-KCTD14, NELL2, NFASC, NKAIN1, NKX1-2, NLGN1, NLGN4X, NME1-NME2, NMRK2, NMU, NODAL, NOS1AP, NPM3, NPY1R, NR6A1, NRXN1, NRXN2, NSG1, NT5M, NTS, NUP210, OCLN, OGDHL, OIP5, OLFM1, ORC1, OTX2, OVOL1, OVOL2, PACSIN1, PAH, PAIP2B, PAK1, PALM3, PARP1, PATJ, PCDH11X, PCK2, PCYT1B, PDPN, PDZD4, PGBD5, PHC1, PHF21B, PHGDH, PIF1, PIM2, PIMREG, PIP5K1B, PIPOX, PIWIL2, PKP2, PKP3, PLA2G3, PLCH1, PLEKHA7, PLEKHG4B, PLEKHG6, PLP1, PLPPR3, PLS1, PMEL, PNMA3, POLR3G, POU3F1, POU5F1, PPM1E, PPM1J, PPP1R17, PPP1R1A, PPP2R2B, PRDM14, PRELP, PRIM1, PRIMA1, PRKCB, PRKCG, PRKCQ, PRKCZ, PRODH, PROM1, PRSS16, PRSS8, PSAT1, PTPN5, PTPRZ1, RAB11FIP4, RAB17, RAB25, RAB34, RAB39B, RAP1GAP2, RARRES2, RASAL1, RASGEF1A, RASL11B, RBFOX3, RBM47, RBPMS2, RCOR2, RGL3, RGMA, RHBDL3, RIC3, RIMS3, RIMS4, RMI2, RND2, RORB, RPA3, RPRM, RTKN2, RTP1, RYR1, RYR2, SACK1F, SACK1H, SALL2, SALL3, SALL4, SAPCD2, SBK1, SCG3, SCGB3A2, SCN4A, SCN5A, SCNN1A, SEC14L5, SELENOV, SEMG1, SEPHS1, SEPTIN3, SFMBT1, SFRP2, SH2D3A, SH2D5, SH3GL3, SHISA3, SHISA6, SHISAL1, SHISAL2B, SIT1, SLAIN1, SLC16A1, SLC16A10, SLC1A6, SLC27A2, SLC27A6, SLC30A3, SLC34A2, SLC38A4, SLC52A3, SLC7A3, SLC7A5, SLC7A8, SLITRK1, SLITRK3, SMIM24, SMO, SMOC2, SMPDL3B, SNRPN, SNURF, SORL1, SOX2, SOX3, SP8, SPIB, SPINT1, SPINT2, SPMIP5, SPSB4, SPTSSB, SSC4D, ST14, ST8SIA3, STK26, STOX2, SUSD3, SYNDIG1L, SYNE4, SYT2, SYT4, SYT6, TAC3, TAFA5, TBL1Y, TC2N, TCEAL2, TCERG1L, TCL1B, TENT5B, TERF1, TERT, TESMIN, TET1, TEX15, TFCP2L1, TICRR, TJP3, TLCD1, TLCD3B, TMEM125, TMEM59L, TMEM97, TMPRSS2, TMSB15A, TNFRSF8, TNIK, TNNI3, TNNT1, TOM1L1, TOX, TRDN, TRIM71, TRIML2, TRPM3, TSPAN33, TSPOAP1, TTYH1, TUBB2B, TUBB4A, TULP1, UCP2, UGT3A2, UNC5D, USP44, UTF1, VANGL2, VASH2, VIL1, VRTN, VSNL1, VWC2, VWDE, WFDC2, WFIKKN1, WIPF3, WNK2, YBX2, ZBTB8B, ZDHHC22, ZFP42, ZIC3, ZIC5, ZMAT4, ZNF589, ZNF649, ZNF90, ZSCAN10

Column: mmc4.xlsx-DE_Lists-H1-EC1-PC_Coculture_50_PEG_vs_Matrigel
Genes (224): A4GALT, ABCA8, ACSL4, AHI1, AKAP12, AKR1B1, AKR1C1, AKR1C2, ANKH, APLNR, AREG, ARHGAP6, ARMCX2, ASS1, ATP2B1, B4GALT1, BDKRB2, BDNF, BMP6, C14orf132, C2CD4A, C2CD4B, C3, C8orf44-SGK3, CA12, CCDC68, CCL2, CCL20, CCN4, CCR7, CD44, CD55, CDCP1, CDH23, CDKN1C, CEBPB, CEMIP, CFB, CFH, CHST11, CLMP, COL8A1, COXFA4L3, CPE, CPXM1, CSF3, CSGALNACT1, CXCL1, CXCL5, CXCL6, CXCL8, CYP1B1, CYSLTR2, DCN, DDIT4, DDIT4L, DDR1, DIO2, DNAJB9, DPP4, DPYSL4, DTX2, EDN1, EGR2, EGR3, EREG, ERO1A, FAM20C, FBLN1, FGF2, FLRT2, FNDC3A, FOXC1, G0S2, GABRE, GBE1, GCH1, GDF15, GFPT2, GGT1, GLCE, GLIPR1, GLIS3, GLRX, GPHRB, GPM6B, GPNMB, GPR183, GPRC5A, HCN2, HPS3, ICAM1, IER3, IGFBP1, IGFBP3, IGFBP5, IL11, IL18R1, IL1B, IL1R1, IL24, IL6, INHBA, IRF2BPL, ITGA2, LIF, LPAR1, LRIG1, LRRN3, LY75, MAB21L2, MAN1A1, MCTP1, MEDAG, MEGF10, METRNL, MLPH, MMP3, MRC2, MRGPRF, MT2A, MT3, NAMPT, NBL1, NEFM, NKX3-1, NME1-NME2, NOMO3, NPR3, NPTX1, NR2F1, NR4A2, NRCAM, NRG1, NT5E, NTN1, OLAH, PAQR5, PCBP3, PDE4C, PDGFRA, PDK4, PDZRN3, PEDS1-UBE2V1, PFKFB4, PLA2G4A, PLAGL1, PLAT, PLOD2, PRG4, PTCD1, PTGES, PTGIS, PTGS1, PTGS2, PTPN3, PTPRU, RAB27B, RAB31, RASSF8, RCAN1, RGS4, RIMBP3, SDC4, SEMA3C, SERF1A, SERPIND1, SERPINE2, SIRPA, SLC16A6, SLC16A7, SLC1A1, SLC1A2, SLC22A23, SLC39A14, SLC39A8, SLC43A2, SLC5A3, SLC6A15, SLC6A6, SLC7A2, SLC7A8, SMOC1, SNED1, SNTA1, SNTB1, SOBP, SOD2, SPSB1, SQOR, SRGN, SSC5D, STC1, SUSD5, SVEP1, SYT7, TCIM, TF, TFAP2C, TFPI2, TGFB2, THBD, THBS1, THBS2, TMEM119, TMEM132A, TMEM158, TMEM164, TMEM190, TNC, TNFAIP6, TNFRSF11B, TNFSF11, TREM1, TRPV4, TSKU, TSLP, TWIST1, UCN2, VEGFA, VLDLR, VWA1, ZIC1, ZIC2

Column: mmc4.xlsx-DE_Lists-Unnamed_40
Genes (44): ABCC9, ADAMTS14, ADCY3, AHNAK, ATF3, ATOH8, ATP5MF-PTCD1, BIRC3, CCDC3, CYGB, EIF3CL, EPB41L1, FAM156B, FAT1, FILIP1L, FSBP, GPHRB, GUCY1A1, INHBE, KCNJ8, LINGO1, MKI67, NBPF10, NR1D1, NR1D2, NUAK2, OLFML2A, PDE1B, PER1, PLCE1, PLXDC1, PPP1R3C, RGPD6, RGPD8, SERF1B, SPON2, TEF, THY1, TNFAIP3, TNFRSF9, TRAF1, TRIM39-RPP21, VCAN, ZNG1F

Column: mmc4.xlsx-DE_Lists-Unnamed_41
Genes (368): ABCA6, ABCA8, ABCC3, ABI3BP, ACKR3, ACSL4, ADAMTS5, ADAMTSL2, ADCY8, ADD3, ADGRE2, AIRE, AJAP1, AKR1B1, AKR1C1, AKR1C2, AKR1C3, ALDH3A2, ANGPTL2, ANKH, AP3S2, APCDD1, APOD, AREG, ARHGAP6, ARSG, ASS1, ATP1A2, ATP2B1, BCL2L11, BDKRB2, BEGAIN, BHMT2, BMP6, C14orf132, C1S, C2CD4A, C3, C7, CA12, CA2, CA9, CACNG8, CALCRL, CAPN5, CCL20, CD68, CDCP1, CDH23, CDKN1C, CDKN2B, CELSR1, CEMIP, CFB, CFD, CHGB, CHI3L1, CHST15, CLCA2, CLDN11, CLMP, CMKLR1, COL13A1, COL14A1, COL15A1, COL19A1, COL21A1, COL3A1, COL7A1, COXFA4L3, CPE, CPXM1, CREG1, CREM, CSGALNACT1, CYP1B1, CYSLTR2, CYTH4, DCN, DDIT4L, DEPTOR, DGKD, DIO2, DIO3, DLK1, DNAH11, DNER, DOCK4, DPP4, DRC10, DUSP2, DUSP4, DUSP7, EBF3, EBF4, EDNRA, EFR3B, EGR2, EMCN, EMID1, EPPIN, EREG, ERMP1, ESM1, ETS2, EXOC3L2, EYA4, FAM107B, FAM110B, FAM131B, FAM13A, FAM20A, FAM20C, FAT2, FBLN2, FBXO2, FER1L6, FLRT2, FNDC5, FOXC1, FTH1, FXYD6, FZD10, G0S2, GABBR1, GABRE, GAL, GAP43, GAS7, GCH1, GDF15, GLRX, GNG7, GPER1, GPHRB, GPNMB, GPR162, GRM2, HCN2, HECW2, HEY1, HLX, HOPX, HPGD, HPS3, HSD11B1, HSFX2, HSPA12B, HSPE1-MOB4, HTRA1, ICAM5, ICOSLG, ID2, IGDCC4, IGFBP1, IGFBP5, IL16, IL18R1, IL1R1, IL24, ILDR2, IMPA2, INHBB, IPCEF1, ISLR, ISM1, ITGA2, ITGB4, IVNS1ABP, KBTBD11, KCNE3, KCNE4, KCNJ12, KCNJ2, KCNK3, KCNK5, KCNMA1, KCNN3, KCNQ3, KYNU, LAMC3, LBH, LIF, LPAR1, LRATD1, LRP4, LRRN3, LSAMP, LY6H, LYVE1, MAN1A1, MAPK10, MCF2L, MEDAG, MFAP4, MMP1, MMP25, MMP3, MSANTD3-TMEFF1, MT1F, MT1X, MXI1, MXRA5, MYO7A, NAMPT, NBL1, NDNF, NDP, NDRG1, NEFM, NETO1, NHERF2, NKX3-1, NOS2, NOS3, NPTX1, NR4A2, NRCAM, NTN1, NUP210, NXPH4, P2RY1, P4HA1, P4HA3, PAQR5, PCBP3, PCDH12, PCDH17, PCDHA6, PCNX1, PCSK1, PDE2A, PDE3B, PDE4C, PDGFRA, PGM2L1, PHOSPHO2-KLHL23, PIK3R3, PKDCC, PLA2G4A, PLA2R1, PLEKHG1, PLPP3, PLTP, PLXNA2, PNP, PODXL, PPL, PPM1H, PRDM1, PRG4, PSD3, PSD4, PTCD1, PTCHD1, PTGDR2, PTGDS, PTGES, PTGFR, PTGS2, PTN, PTP4A3, PTPRN, PTPRU, QPCT, RAB27B, RANBP3L, RAPGEFL1, RASD1, RELT, RFLNB, RGL1, RGPD2, RGPD8, RGS5, RHOU, RIPOR3, ROBO1, ROBO2, RPS10-NUDT3, RPS6KA1, RXRA, S1PR3, SALL1, SCAMP5, SCARB1, SCG2, SDK1, SEMA3F, SEMA6A, SERPINA3, SERPINE2, SFRP2, SH3BP1, SHISA2, SIRPA, SLC16A6, SLC1A2, SLC1A3, SLC22A23, SLC25A37, SLC27A3, SLC39A14, SLC39A8, SLC43A2, SLC5A3, SLC6A15, SLC6A17, SLC7A14, SLC7A2, SLITRK6, SMN2, SMOC1, SMOX, SNED1, SOD2, SP6, SPP1, SPRED2, SPRY1, SQOR, SSC5D, ST3GAL6, ST8SIA4, STC1, STIM2, STING1, STRA6, SULT1C4, SUSD6, SVIL, SYBU, TENM4, TF, TFPI2, TGFB3, THBD, TIMP1, TLR2, TM4SF18, TMC8, TMEM119, TMEM132B, TMEM26, TNFAIP6, TNFRSF11B, TNFRSF19, TNFSF11, TP53I11, TREM1, TRIM39-RPP21, TSC22D1, TSKU, TSLP, TUBA4A, TWIST1, UBD, UBE2J1, UCN2, VASH2, VEGFA, VSTM4, VWA1, WNT4, ZIC1, ZIC2, ZIC4, ZNF385A

Column: mmc4.xlsx-DE_Lists-Unnamed_42
Genes (344): ABCG2, ACAN, ACAT2, ACSM3, ACTA2, ACTG2, ACTN4, ADAMTS12, ADAMTS2, ADAMTS9, AGAP4, AK5, AKAP6, ALPK2, AMOTL2, ANKRD1, ANLN, ANXA6, APOBEC3B, ARHGAP11A, ARPIN-AP3S2, ASF1B, ASPM, ATAD2, ATP5MF-PTCD1, ATP8B1, AURKA, AURKB, AXL, BEND4, BIRC5, BMX, BRCA1, BRIP1, BUB1, BUB1B, C12orf75, C1orf115, C2CD2, CA8, CALD1, CAV2, CAVIN1, CAVIN2, CBS, CCDC3, CCL2, CCN1, CCN2, CCNA2, CCNB1, CCNB2, CD248, CDC20, CDC45, CDC6, CDCA2, CDCA5, CDCA8, CDK1, CDKN2C, CDKN3, CDT1, CENPA, CENPE, CENPF, CENPM, CENPN, CENPU, CEP55, CFL2, CGNL1, CHAF1A, CHAF1B, CHTF18, CIT, CKAP2L, CKS2, CLDN1, CLSPN, CNN1, CNN2, CRIM1, CRISPLD2, CROT, CSPG4, CSRP1, CTPS1, CX3CL1, CYP1A1, CYP26B1, DAAM2, DACT1, DDAH1, DEPDC1, DHCR24, DIAPH3, DKK1, DLGAP5, DMD, DNAJC6, DTL, E2F1, EDN1, EFEMP1, EFHD1, ELOVL2, ENAH, ENPEP, ENPP2, ERCC2, ESCO2, ESPL1, EXO1, FABP3, FABP4, FAM111B, FAM241A, FAM78A, FAM89A, FANCD2, FANCI, FEN1, FGF1, FGF5, FHL2, FILIP1L, FLNA, FLNC, FMN2, FOXM1, FSBP, FSTL4, GATA2, GBP1, GBP2, GCNT2, GIMAP1-GIMAP5, GINS2, GJA4, GJA5, GP1BB, GPHRB, GPR176, GPRC5A, GREM1, GSTT2, GTSE1, H2AX, HACD1, HAPLN3, HBZ, HHIP, HJURP, HMGB2, HMGN2, HMMR, HSPA2, HSPB1, HSPB6, HSPB7, IGDCC3, IL1A, IL7R, INHBA, IQGAP3, IRAG1, ISLR2, ITGA7, ITIH3, JAG1, JPH2, KCNMB1, KCTD12, KIF11, KIF14, KIF15, KIF18A, KIF18B, KIF20A, KIF20B, KIF22, KIF23, KIF2C, KIF4A, KIFC1, KL, KLHL23, KNL1, KNSTRN, KRT19, KRT7, KRT8, LAMA1, LAP3, LDB3, LIMS2, LIPG, LMO7, LMOD1, LPL, LRRC32, LRRC37A, LTBP2, MAP2, MAP3K7CL, MCM10, MCM2, MCM5, MCM6, MDK, MELK, MGAM, MKI67, MMRN1, MOB3B, MSRB3, MTCL1, MXD3, MYBL2, MYC, MYH11, MYL9, MYLK, MYOCD, MYOF, MYOM1, NAV3, NCAPG, NCAPG2, NCAPH, NDC80, NEK2, NEXN, NNMT, NR1D1, NR4A3, NRK, NUAK2, NUF2, NUSAP1, OLFML2B, OR51E1, OR51E2, OXTR, P3H2, PALLD, PBK, PCLAF, PCYT2, PDE1B, PDLIM1, PDLIM5, PHGDH, PIMREG, PKMYT1, PLCG2, PLK1, PLK4, PLPPR4, POLE, POLQ, PPP1R12B, PRC1, PRND, PRR11, PSMC3IP, PTPRN2, PTTG1, PTX3, RACGAP1, RAD51, RAD51AP1, RAD54L, RASL11A, RBM20, RCAN1, RECQL4, RELN, RGPD6, RGS16, RRM2, SACK1D, SAMD4A, SAPCD2, SCARF2, SELE, SEMA3G, SEPTIN5, SERPINE1, SHCBP1, SKA1, SKA3, SLC45A4, SLC7A5, SLC8A1, SLIT3, SMC4, SMN1, SNCAIP, SORBS2, SORT1, SOX13, SOX7, SPAG5, SPIN4, SPOCD1, STK38L, SYTL2, TACC3, TAGLN, TCF19, TEDC1, THBS1, THSD7A, TICAM2, TINAGL1, TK1, TMTC1, TNFRSF12A, TOP2A, TPM1, TPX2, TRHDE, TRIP13, TROAP, TRPC6, TSPAN2, TSPO, TTF2, TTK, TUBB2B, TYMS, UBE2C, UBE2S, UBE2T, UHRF1, VAMP5, VGLL3, WDR62, WFDC1, WWC1, ZNF469, ZWINT

Column: mmc4.xlsx-DE_Lists-Unnamed_43
Genes (450): A4GALT, ABCA8, ABCC1, ABCC3, ABI3BP, ACSL1, ACSL4, ACTC1, ACTG2, ADAMTSL2, ADCY8, ADGRE2, ADSS2, AKR1B1, AKR1C1, AKR1C2, AKR1C3, ALCAM, ALDH3B1, AMPD3, ANKH, ANPEP, APCDD1L, APOD, AREG, ARMCX2, ARSG, ASS1, ATOH8, ATP5MF-PTCD1, ATP8B4, BAMBI, BCL2L11, BDKRB1, BDKRB2, BDNF, BEGAIN, BHMT2, BMP6, BSG, C11orf96, C14orf132, C1QTNF1, C1R, C1S, C2CD4A, C2CD4B, C3, C7, CA12, CA9, CACNA2D3, CCDC68, CCL2, CCL20, CCR7, CD44, CD55, CD68, CD82, CDCP1, CDH23, CDKN1A, CDKN2A, CDKN2B, CEBPB, CEBPD, CEMIP, CFB, CFD, CFH, CH25H, CHGB, CHI3L1, CHI3L2, CHRDL2, CLCA2, CLDN11, CLMP, CLU, CMKLR1, CNIH3, CNTNAP3, COL13A1, COL14A1, COL15A1, COL19A1, COL21A1, COL22A1, COL24A1, COL3A1, COL7A1, COL8A1, COXFA4L3, CPXM1, CRABP1, CSF3, CSGALNACT1, CTSD, CTSF, CTSK, CTSS, CX3CL1, CXCL1, CXCL2, CXCL3, CXCL5, CXCL6, CXCL8, CYFIP2, CYP1B1, CYP26B1, CYSLTR2, DAZL, DCN, DDIT4, DDIT4L, DDR1, DES, DIO2, DIO3, DNER, DPP4, DRC10, DTWD1, DUSP2, EBI3, EDIL3, EGR2, EGR3, ELN, EMID1, EMILIN1, ENPP2, EREG, ERMP1, ERRFI1, EYA4, FAIM2, FAM110B, FAM156B, FAM20A, FAM20C, FAM43B, FAT2, FBLN1, FBLN2, FBXO2, FBXO32, FDXR, FER1L6, FGF2, FGF7, FIBCD1, FIBIN, FLRT2, FLVCR2, FMNL1, FOXC1, FST, FTH1, FUCA1, FXYD2, FZD10, G0S2, GABRE, GAL, GALNT15, GALNT9, GAP43, GAS1, GAS7, GCH1, GDF15, GDF5, GDNF, GEM, GFPT2, GGT1, GJB2, GK, GLIS1, GLIS3, GLRX, GPR183, GPR84, GREM1, HCN2, HLA-B, HPCAL1, HPS3, HSD11B1, HSPA12A, HTRA1, ICAM5, ID1, IER3, IER5L, IFI35, IGFBP1, IGFBP4, IGFBP5, IGFBP6, IGFN1, IL11, IL18R1, IL1B, IL1R1, IL24, IMPA2, IQSEC2, IRAK2, IRF2BPL, IRS2, ISLR, ITGA10, ITGA8, ITGB4, JUN, KCNE3, KCNK3, KCNMA1, KLF4, KRT7, KYNU, LAMC2, LARP6, LIF, LPAR1, LRIG1, LRP4, LRP5, LRRC55, LRRN3, LSAMP, LTB, LTBP1, LTBP2, LTBP3, LUM, LY6E, LYNX1, MAB21L2, MAN1A1, MAOB, MAPK10, ME1, MEDAG, MEOX1, METRNL, MFAP4, MGP, MGST1, MLPH, MMP12, MMP13, MMP2, MMP3, MN1, MRC2, MRGPRF, MSC, MT1E, MT1F, MT1G, MT1X, MT2A, MYO7A, MYOCD, NAMPT, NAT14, NBL1, NCOA7, NDNF, NDP, NDRG1, NECAB3, NEFM, NFKBIA, NINJ1, NKX3-1, NME3, NPTX1, NR4A2, NRCAM, NRG1, NT5E, NTN1, NTN4, OLAH, P4HA3, PALMD, PAPPA, PAQR5, PAX8, PC, PCBP3, PCDH20, PCSK1, PDGFRA, PDK4, PDZRN3, PFKFB4, PHOSPHO2-KLHL23, PID1, PKDCC, PLA2G4A, PLA2R1, PLAT, PLPPR2, PLTP, PMEL, POC1B-GALNT4, PPL, PRG4, PTGDS, PTGER4, PTGES, PTGFR, PTGS1, PTGS2, PTPN3, PTPRN, PTPRU, PWWP3B, QSOX1, RAB27B, RAI2, RAPGEFL1, RDH10, REEP2, RET, RETREG1, RGS4, RGS5, RHBDF2, RHOU, RIPOR3, RNF112, RNF175, ROR2, S100A6, SAMD11, SAT1, SCARB1, SCG2, SCG5, SDC4, SECTM1, SELENOM, SEMA3C, SERF1A, SERINC2, SERPINB7, SERPINE1, SERPINE2, SERPINF1, SFRP2, SGK1, SH3BP1, SHISA2, SIRPA, SIX1, SLC16A4, SLC16A6, SLC1A2, SLC1A3, SLC22A23, SLC25A37, SLC37A1, SLC39A14, SLC43A2, SLC6A15, SLC6A6, SLC6A9, SLC7A1, SLC7A14, SLC7A2, SLCO4A1, SMAD7, SMN2, SMOC1, SNCA, SNED1, SOBP, SOD2, SOX9, SQOR, SRGN, SRPX2, SSC5D, SSH3, ST6GALNAC5, STAMBPL1, STC1, STC2, STEAP3, STON1-GTF2A1L, STRA6, SVIL, SYT7, TBX3, TCIM, TENM4, TEX101, TF, TFAP2C, TFF3, TFPI2, TGFB2, TGFB3, TGFBI, THBD, THBS2, THSD4, TLR2, TMEM100, TMEM119, TMEM132A, TMEM132B, TMEM156, TMEM158, TMEM45A, TNFAIP6, TNFRSF11B, TNFRSF19, TNFRSF21, TNFRSF6B, TNFSF11, TPCN1, TREM1, TRPV4, TSKU, TSLP, TWIST1, UBD, UCN2, VCAM1, VEGFA, VNN2, VWA1, WNT16, WNT4, WNT5A, WNT5B, ZC3H12A, ZIC1, ZIC2, ZIC4, ZNF385A

Column: mmc4.xlsx-DE_Lists-Unnamed_44
Genes (184): ABCC9, ADAMTS14, ADAMTS2, ADAP2, AHNAK, AMOTL2, ANGPT2, ANLN, APLN, APOBEC3B, ARHGAP11A, ASF1B, ASPM, ATAD2, ATP8B1, AURKB, B4GALNT1, BIRC5, BUB1, BUB1B, C18orf54, C1QTNF5, C4A, CA4, CACNA1C, CCDC3, CCNA2, CCNB1, CCNB2, CCNE2, CDCA5, CDCA8, CDK1, CDT1, CENPE, CENPF, CENPI, CENPU, CEP55, CIT, CKAP2L, CLSPN, CNTN6, COL5A3, CSPG4, CYP1A1, CYTH3, DAAM2, DACT3, DBNDD2, DCLK1, DEPDC1, DIAPH3, DLGAP5, DPY19L2, DTL, E2F1, EGFLAM, ENPEP, EPB41L1, ESPL1, EXO1, FAM13C, FANCA, FANCD2, FANCI, FAT1, FOXM1, FRMD3, GEN1, GINS2, GJC1, GPC3, GTSE1, GUCY1A1, GUCY1A2, GUCY1B1, HEYL, HIVEP3, HMGB2, HSD11B2, INCENP, IQGAP3, KCNJ8, KIF11, KIF15, KIF18B, KIF20A, KIF23, KIF2C, KIF4A, KIFC1, KLHL23, KNL1, KNTC1, LINGO1, MAP1B, MAP2, MCM10, MCM4, MCM5, MCM6, MELK, MFAP3L, MFRP, MKI67, MMP9, MOCS1, MYBL2, NCAPG, NEURL1B, NGFR, NMUR1, NSD2, NUSAP1, OLFML2A, OLFML2B, OLFML3, PCDHA10, PDE1B, PDE5A, PDE8B, PDLIM3, PEAK1, PEDS1-UBE2V1, PIMREG, PKMYT1, PLK1, PLK4, PLPPR4, PLXDC1, POLE, POLQ, PRC1, PRR11, PSMC3IP, PTH1R, RACGAP1, RAD51AP1, RAD54L, RASL12, RBM20, RECQL4, RFLNB, RGPD6, RPS10-NUDT3, RRM2, S1PR5, SEMA5A, SEMA5B, SEPTIN4, SEPTIN5, SGO2, SHCBP1, SKA1, SLC12A7, SLC6A1, SLC8A1, SMC4, SMN1, SMTNL2, SPAG5, ST20-MTHFS, STIL, SYNE2, SYTL2, TACC3, TCF19, THBS4, THY1, TICRR, TK1, TOP2A, TPX2, TRAF5, TRIP13, TROAP, TTK, UACA, UBE2C, UHRF1, VCAN, WDR62, ZWINT

Column: mmc4.xlsx-DE_Lists-Unnamed_45
Genes (100): ABCA8, ACSL4, AKR1B1, AKR1C1, AKR1C2, ANKH, AREG, ASS1, BDKRB2, BMP6, C14orf132, C2CD4A, C3, CA12, CCL20, CDCP1, CDH23, CEMIP, CFB, CLMP, COXFA4L3, CPXM1, CSGALNACT1, CYP1B1, CYSLTR2, DCN, DDIT4L, DIO2, DPP4, EGR2, EREG, FAM20C, FLRT2, FOXC1, G0S2, GABRE, GCH1, GDF15, GLRX, HCN2, HPS3, IGFBP1, IGFBP5, IL18R1, IL1R1, IL24, LIF, LPAR1, LRRN3, MAN1A1, MEDAG, MMP3, NAMPT, NBL1, NEFM, NKX3-1, NPTX1, NR4A2, NRCAM, NTN1, PAQR5, PCBP3, PDGFRA, PLA2G4A, PRG4, PTGES, PTGS2, PTPRU, RAB27B, SERPINE2, SIRPA, SLC16A6, SLC1A2, SLC22A23, SLC39A14, SLC43A2, SLC6A15, SLC7A2, SMOC1, SNED1, SOD2, SQOR, SSC5D, STC1, TF, TFPI2, THBD, TMEM119, TNFAIP6, TNFRSF11B, TNFSF11, TREM1, TSKU, TSLP, TWIST1, UCN2, VEGFA, VWA1, ZIC1, ZIC2

Column: mmc4.xlsx-DE_Lists-H1-EC1-PC_coculture_35_PEG_vs_Matrigel
Genes (255): A4GALT, ABCA8, ACP5, ACSL4, ACTC1, ADAM12, AKAP12, AKR1C1, ALCAM, AMPD3, APLNR, APOLD1, AREG, ARMCX2, ASS1, ATP2B1, B4GALT1, BDKRB2, BHLHE40, BICC1, BMP6, BPNT2, C11orf96, C14orf132, C1QTNF1, C2CD4A, C3, C8orf44-SGK3, CA12, CA9, CCDC68, CCL2, CCL20, CCN1, CCN2, CCN4, CCR7, CD44, CD82, CDCP1, CEBPD, CEMIP, CFB, CFH, CHST11, CHST2, COL11A1, COL16A1, COL25A1, COL3A1, COL5A2, COL7A1, COL8A1, COXFA4L3, CPD, CPE, CRIM1, CSF3, CSGALNACT1, CX3CL1, CXCL1, CXCL2, CXCL5, CXCL6, CXCL8, CYP1B1, CYSLTR2, DCN, DDIT4, DDR1, DES, DIO2, DNAJB9, DPP4, DTX2, EDN1, EDNRA, EGR2, EGR3, ENO2, EPB41L3, EREG, ERO1A, ERRFI1, FAM20C, FBLN1, FGF2, FLRT2, FOXC1, FOXF2, FSTL1, G0S2, GAL, GBE1, GCH1, GFPT2, GFRA2, GGT1, GJA5, GK, GLIPR1, GLIS3, GPHRB, GPM6B, GPNMB, GPR176, GPR183, GPR75-ASB3, GPRC5A, GREM1, HCN2, ICAM1, IER3, IGFBP1, IGFBP3, IGFBP5, IL11, IL18R1, IL1B, IL1R1, IL24, IL6, INHBA, KCNG1, KLF9, KRT7, LAMA1, LHFPL6, LIF, LMAN1, LOX, LPAR1, LPL, LRIG1, LRRN3, LTBP2, MAFK, MAN1A1, MCTP1, MEDAG, MEGF10, METRNL, MGAT3, MGLL, MLPH, MMP3, MRC2, MRGPRF, MT2A, MT3, MYH3, MYL11, NAMPT, NBL1, NEFM, NFKBIZ, NKX3-1, NME1-NME2, NOMO3, NPR3, NPTX1, NR2F1, NT5E, NTN1, NTN4, P4HA2, PALLD, PALMD, PAPPA, PCBP3, PCDHGA2, PDGFRA, PDZRN3, PEDS1-UBE2V1, PFKFB4, PLAGL1, PLGLB2, PLOD2, POU2F2, PRRX1, PTGES, PTGIS, PTGS1, PTGS2, PTPN3, PTPRF, PTPRU, PWWP3B, RAB27B, RAB3B, RASSF8, RCAN1, RGS4, SCG2, SDC4, SELE, SEMA3C, SERF1A, SERPIND1, SERPINE1, SERPINE2, SIRPA, SIX2, SLC16A6, SLC1A1, SLC1A2, SLC22A23, SLC37A1, SLC39A14, SLC39A8, SLC5A3, SLC6A15, SLC6A6, SLC7A2, SMOC1, SNTA1, SOBP, SOD2, SORBS2, SQOR, SRGN, SSC5D, STC1, STC2, SYT7, TBC1D3, TCIM, TEX101, TFAP2C, TFPI, TFPI2, TGFB2, THBS1, THBS2, THSD7A, TINAGL1, TMEM132A, TMEM158, TMEM164, TMEM183A, TMEM45A, TMEM47, TNC, TNFAIP6, TNFSF11, TREM1, TSLP, TWIST1, UCN2, VEGFA, VGLL3, VLDLR, WNT5A, ZIC1, ZIC4

Column: mmc4.xlsx-DE_Lists-Unnamed_49
Genes (31): ADAMTS14, ASNS, ATF3, ATP5MF-PTCD1, BIRC3, C4A, CBLN1, CYP1A1, EIF3CL, GUCY1A1, KCNA5, LINGO1, LRRC37A, LRRC4, MYO18A, NQO1, NR1D1, NUAK2, OR51E1, PCDHAC2, PDE1B, PLGLB1, PLXDC1, POSTN, RFLNB, RGPD8, RPS10-NUDT3, SERF1B, TEF, THY1, TRIM39-RPP21

Column: mmc4.xlsx-DE_Lists-Unnamed_50
Genes (342): ABCA6, ABCA8, ABCC9, ABI3BP, ACKR3, ACSL4, ADAMTS10, ADAMTSL2, ADCYAP1R1, ADD3, ADGRE2, AIRE, AJAP1, AKR1B1, AKR1C1, AKR1C2, AKR1C3, ANGPTL2, ANKH, APCDD1, APOD, APOE, AREG, ARSG, ASS1, ATP1A2, ATP1B2, BCL2L11, BDKRB2, BEGAIN, BHLHE40, BIVM-ERCC5, BMP6, C14orf132, C1S, C2CD4A, C3, C4A, C7, CA12, CA2, CA9, CACNG7, CACNG8, CALCRL, CAPN12, CCL20, CD68, CDCP1, CDH23, CDKN2B, CELSR1, CEMIP, CFB, CHGB, CHI3L1, CHST15, CHST2, CLCA2, CMKLR1, COL13A1, COL15A1, COL19A1, COL21A1, COL27A1, COL3A1, COL7A1, COXFA4L3, CPE, CPXM1, CRABP1, CSGALNACT1, CST1, CYP1B1, CYSLTR2, CYTH4, DCN, DDIT4L, DEPTOR, DGKD, DIO2, DIO3, DNAH11, DOCK4, DRC10, DUSP4, DUSP7, DYRK3, EBF4, EDNRA, EFR3B, EGLN3, EGR2, EIF3CL, EMCN, EREG, ERMP1, ESM1, EXOC3L2, EYA4, FAM107B, FAM110B, FAM131B, FAM13A, FAM156B, FAM162A, FAM20C, FAT2, FBXO2, FER1L6, FLRT2, FNDC5, FOXC1, FXYD6, FZD10, G0S2, GABBR1, GABRE, GAL, GAP43, GAS7, GLRX, GNG7, GPER1, GPHRB, GPNMB, GPR162, GRM2, GUCY1A1, GUCY1A2, HCN2, HEY1, HEY2, HOPX, HPGD, HSD11B1, HSD11B2, HSPA12B, HTRA1, ICAM5, ICOSLG, IGDCC4, IGFBP1, IGFBP5, IL16, IL18R1, IL1R1, ILDR2, IMPA2, INHBB, IPCEF1, ISLR, ITGA2, ITGB4, IVNS1ABP, KBTBD11, KCNE3, KCNE4, KCNJ12, KCNJ2, KCNJ8, KCNK5, KCNMA1, KCNN3, KCNQ3, KLHL4, KYNU, LAMB3, LAMC3, LBH, LIF, LRP1, LRP4, LSAMP, LYVE1, LZTS1, MAN1A1, MAPK10, MATCAP1, MCF2L, MDFI, MEDAG, MFAP4, MMP28, MMP3, MSANTD3-TMEFF1, MTMR11, MXI1, MXRA5, MYO1F, NBL1, NDNF, NDP, NDRG1, NDRG2, NEFM, NHERF2, NKX3-1, NOS2, NOS3, NPTX1, NR4A2, NTN1, NUP210, NXPH4, OLAH, P2RY1, P4HA1, P4HA3, PAQR5, PCBP3, PCDH12, PCDH17, PCDHA6, PCDHGA2, PDE2A, PDE3B, PDE4C, PDE8B, PDGFRA, PFKFB4, PGM2L1, PHOSPHO2-KLHL23, PIK3R3, PKDCC, PLA2R1, PLCE1, PLGLB2, PLPP3, PLTP, PLXDC1, PLXNA2, PODXL, PPL, PPM1H, PRDM1, PRG4, PSD3, PSD4, PTCD1, PTCHD1, PTGDR2, PTGDS, PTGES, PTGIS, PTGS2, PTN, PTP4A3, PTPRN, PTPRU, PXYLP1, QPCT, RAB27B, RAPGEFL1, RELT, RGL1, RGPD8, RHOU, RNF112, RNF24, ROBO1, ROBO2, RPS10-NUDT3, RPS6KA1, S1PR3, SALL1, SCG2, SDK1, SEMA3F, SEMA4B, SEMA5A, SEMA6A, SERF1A, SERPINA3, SERPINE2, SEZ6L2, SFRP2, SIRPA, SLC12A2, SLC16A12, SLC16A6, SLC1A2, SLC1A3, SLC22A23, SLC27A3, SLC30A10, SLC41A1, SLC5A3, SLC6A12, SLC6A15, SLC7A14, SLITRK2, SLITRK6, SMOC1, SMOX, SNED1, SOD2, SPP1, SPRED2, SPRY1, ST8SIA4, STC1, STIM2, STING1, STRA6, SULT1C4, SVIL, SYBU, SYT7, TBC1D3, TENM4, TF, TFF3, TGFB3, THBD, TM4SF18, TMC8, TMEM100, TMEM119, TMEM132B, TMEM198, TMEM204, TNFAIP6, TNFRSF11B, TNFRSF19, TNFSF11, TP53I11, TREM1, TTYH2, TWIST1, UBD, UBE2J1, UCN2, VASH2, VEGFA, VSTM4, VWA1, ZIC1, ZIC4, ZNF385A, ZNF395, ZNF503
